Paper: PMC10582959
Gene lists read by software from the paper's tables and supplementary files (Rummagene). Names were converted to human gene symbols, whatever the organism studied; row order is not kept.

Column: fimmu-14-1202758.nxml--Gene
Caption: THBD, and MTHFD2, which occurred 413 times in 1,000 cycles ( Figure 4B ; **Table 1**)  The gene listsCXCL2GDF15KLF2KLF9MTHFD2NAMPTREV3LTHBDTLR7
Genes (9): CXCL2, GDF15, KLF2, KLF9, MTHFD2, NAMPT, REV3L, THBD, TLR7

Column: Table_3.xlsx-Table_3_GO-MF-Unnamed_7
Caption: Click here for additional data file
Genes (49): AGBL3, AGMAT, ANKH, ANOS1, APOBEC3F, B3GALNT1, BTC, CXADR, DKK2, DNAJC10, ERAP2, EXOC5, FLRT2, FPR3, FZD8, H2AC15, HACD3, HERC4, HLA-DQA1, ITGA4, MARCKS, MCOLN3, MGAT4C, MTUS2, NALF1, NPL, NUDT6, OGN, OSGEPL1, PKIA, PLEKHA2, PRSS23, PTPN21, PYGO1, RAB23, SCARA3, SIX1, SLC9D1, SOCS6, ST8SIA4, SYK, SYT17, TBL1XR1, TLR7, TNFRSF11A, TWSG1, WDR41, WNT5B, ZNF529
